Paper: PMC13753226 (part 3 of 3)
Gene lists read by software from the paper's tables and supplementary files (Rummagene). Names were converted to human gene symbols, whatever the organism studied; row order is not kept.

Column: 12885_2026_16745_MOESM6_ESM.xlsx-red_Proteins-Gene_symbol
Genes (315): TUBGCP3 EIF4G1 TMPO RELA GPHN GYPC RRAD CST3 GIT2 PEPD NAPG AARSD1 HERC6 RAB10 TGOLN2 PDGFRB PHC2 ANTXR1 NMNAT1 CASTOR1 C1orf52 RNPS1 EPB41L1 LIPA ASMTL AGK SF3A1 FRMD8 APPL1 B3GNT3 GABPB2 UTP25 IFI44 EIF4G3 CNPY4 CDH3 RIC8A TXLNA SUPT6H CLNS1A RPA2 SCAF1 MLPH FRMPD1 ATP2C1 JAK1 ROR2 SUPT5H HMGCS1 LGALS8 DYNLT3 GALNT13 SARNP MRM3 OSBPL1A ARHGAP45 CSNK1E ITIH1 STAG2 ALDH1L1 BAIAP2 EIF3G C1QBP INSR FAM89B SEC14L2 UBXN6 RAB25 PKN1 FABP9 XTBD1 STAG1 THY1 FKBP10 PPP6C MYOF GEMIN5 BCKDHA EXOC6B PHLDB1 GALC IFIT1 DMBT1 GSTT2B BAG6 SNRPN KCTD8 ECPAS SGCB MAGEA4 NDUFS2 WBP2 TAPBP PARVG MYADM MTA1 RCOR1 GSTM5 AKR1B1 MST1 SKAP1 TMBIM1 FXR1 TCHH PLCB3 GMFG AHSP SPG11 UBE2O DIMT1 RIMOC1 YAP1 UBE2J1 PIEZO1 ACOT9 RSL24D1 EBP LSR SCFD2 NDRG3 FMC1-LUC7L2 THNSL1 SART3 IMPA1 COX7A2L TMEM231 DNAJB4 MESD NDUFB9 COL8A2 EEF1D GDI1 OSBP2 ANP32A MRPS18B ANKHD1-EIF4EBP3 DUSP14 PIP4K2A ZNF638 PPM1G RAB5A PAPOLG BLOC1S5 MYH11 DDB1 DDX50 CHD3 PGM5 NPLOC4 HYOU1 SPCS2 SNX5 PRPF38A PFKFB4 STK24 INIP TSR1 RPS6KA4 SARS2 SNRPD2 SEC23IP ECHDC1 ATP1B1 PPP2R5E HSD17B10 TMEM63A MTFP1 CBX3 PITHD1 CENPB MOB4 SNX33 CMPK1 VDAC3 EPDR1 ITPK1 MBOAT7 TNPO1 SMPDL3B RAB4B INTS13 CGNL1 TBC1D2 ZC3H7B RHOG SPCS1 ALDH1B1 FUBP1 HGS SH3KBP1 HLA-DQA1 EMILIN2 LUC7L2 RBM15 ATP6V1C1 RDH13 DCK PYM1 ITGA5 PANX1 RAB21 WFS1 IFIH1 CALD1 SYF2 UGT1A6 HLA-DRB3 SPRR2B ARHGAP21 DCUN1D5 FMO4 CTR9 NDUFB8 POLR2L PPIL3 PTPN7 ZNF185 ANKHD1 RCL1 MMS22L LEO1 BRWD1 PLSCR3 C1orf35 PFKP RAB3GAP1 HNRNPLL ELF1 PUS1 ATG9A MCCC2 BCLAF1 EPRS1 SURF1 WDHD1 BAX SNRPB GSTT2 RIDA OXCT2 CHCHD3 SPRR2D NEFL DAG1 DNAJA1 CHAD ARMH3 CASTOR2 DCTD SNX27 SNRPB2 EEA1 PDLIM7 POF1B SPAG7 PSMD3 EHD1 PNISR PTGES3L-AARSD1 PPP1R12C GLDC RAP1GDS1 MCM6 PARK7 ZNF622 KIF13B MINK1 NOP2 PRDX4 KLK13 PDPR POSTN MAP2K1 PAEP CRELD1 METTL1 EML3 ITPR1 CTBS EIF1B AMACR ACTR2 ABLIM1 HSPE1-MOB4 HPN GPN3 LIG1 COPZ1 TARS2 POLR3B NSMCE3 CRYBG3 SUPT16H TCP11L1 SRGAP1 GNG5 AIMP1 MCRIP1 C12orf57 PARD3 PLEKHF2 PABIR1 ITIH3 MARK2 PFKFB1 NFIA AHR TOP2A SNTB2 EIF1AY LSM12 PAXX USP47 KLK14 SIN3A

Column: 12885_2026_16745_MOESM6_ESM.xlsx-black_Proteins-Gene_symbol
Genes (300): ATP6V1H FAP ECHS1 PGP NCAPD2 MANF PDXP STK4 OGN CIMAP1B VPS37C CDCA8 AASDHPPT EIPR1 LPAR1 SERPINA6 ULBP2 TIMP1 GGT5 GAPVD1 COL1A1 SEC16A HPX HSPG2 RUNDC1 OLFML3 TOR1B EPS15L1 PHLDB2 SMARCD3 ALOX5AP RRAS CRYZ NUMA1 HECTD1 GINS1 MARK1 LEFTY2 NEFH MRRF PAK2 ALB CHAF1A TSNAX HPF1 LIMS2 PSMG1 PCOLCE PPP3CB RETN HARS1 NNMT MYLK3 TACO1 CADPS STARD10 MRPL22 NRP1 PRPSAP2 RIGI AEBP1 PZP DENR ASCC1 LRCH4 UBE2V2 SCRN3 RAP1A TBCC OCRL DTNB LDHB GPD1L NAT10 SERPINA1 MCCC1 CDKN2A PSTPIP2 G3BP2 AHNAK2 CAP2 AFM GBP1 EFEMP2 COL21A1 VIM COL6A1 SDHB CKB GDPGP1 COL18A1 EFR3A CD38 ORM2 PSMB10 MXRA8 TRMT1 RNF40 RAB12 NEFM VPS37A SERPINC1 CNOT1 POLR2E POGZ MGAT3 ALG10 CHMP5 COL2A1 MRPS30 C4B_2 PDCL3 TPPP3 RAB24 NSF ARFGAP2 NID1 ATPAF2 ABI3BP ANKZF1 ARL8A LDB3 TM9SF2 ALG10B CHLSN HNRNPH2 COX6B1 RICTOR UQCRQ CP CGN DDX4 NCAM2 KEAP1 HSPB6 GALM LAMC1 MAN2A1 CLEC3B ANLN PLXDC2 GNAO1 A1BG SLC5A8 DUOX2 EIF4E2 C4B MICALL2 COL14A1 GCLM C9 XPOT OSBP MACROH2A1 CAPZB NUP155 TTR ALOX15B FBN1 MYO18A MT-ND1 GRIPAP1 WDR81 TF APOA1 LAS1L RBM4 RBM5 ALDH9A1 PHACTR4 PTPRJ FLAD1 MBD2 SND1 ASPN MGA CMTM8 SLC25A13 PDE6D TMEM50B DNM2 RELCH IL33 DBNL BGN MRPS21 PPP3CA ST6GAL1 MVD ARHGEF16 ATG2B KIF22 CD81 SCEL RUFY2 CLUH TBK1 SLC27A2 APEH CMA1 TP53I3 ITGA1 PRELP UBAP2L PAXBP1 JPH2 BCAM COG7 SNTB1 MYO1B EFHD1 LMTK2 VIPAS39 C5orf22 OPTN INF2 LGMN TMEM245 SACM1L NACA2 EDC4 SEPTIN6 PRPH RCN2 RALGAPB PIK3CB OMD LGALS1 GOLGA4 SRP19 TMEM132A ALDH3A2 PRKD1 MARK4 ARL8B CHKB BTAF1 CRLF3 SERPINF1 WDR13 SORBS2 MYLK4 CAV1 APOD VKORC1L1 DCN PRKG2 RAN SERPINA3 ZNF207 CA4 LUM MTA3 PAM16 USP8 NAMPT VRK1 GLB1L SHMT1 SPATA20 KNG1 MRPL50 DOCK1 LLGL2 GKAP1 OSBPL3 COL6A3 FYCO1 RBM4B SERPINB13 MYLK2 OLFM4 CD5L PSMD5 PLEKHA7 YWHAG PELO GBA1 C4A MGST3 GOLGA1 GRK3 ENDOD1 SORD SLC25A11 NOL6 COL6A2 MPI SIPA1 BACC1 ITIH2 RABGGTB NFS1 ERAP1 FBLN1 INA MAP1S GSPT2 AKAP9 WLS

Column: 12885_2026_16745_MOESM6_ESM.xlsx-pink_Proteins-Gene_symbol
Genes (252): TMX3 TAOK3 FNDC3B S100A12 MTFR1L RBM34 SLC35F6 C3 CAPN7 STX16 FPR1 USP4 SPECC1 CPN2 SERPINE1 KRT33A TRIM2 MPO PIK3C2A CD70 FGFR4 CA8 SYTL4 IL18 NCKAP1 MMP3 TMEM263 QSOX1 SDR39U1 MAGEA1 TBL3 LTF LGALS3BP PDK3 MAGEB3 ACIN1 PIAS1 CAB39L CFHR3 PRKCB MAGEB16 PACS2 FDFT1 MRPL19 MMP9 FERMT2 MUC2 ACTR3B PIN4 CHSY1 UBE4A RELL1 PDXK CFI FGFR1 TIMM8A MAGEA10 ANGPTL1 MAGEA8 CASP10 MRPL40 FARS2 MTBP GPRC5C CHPF2 MAGEC1 STK38 MSH2 CAMP QNG1 B4GALT1 LSM4 MRM1 NCF1 SERPING1 TMLHE CTNND1 SMARCB1 MMP7 DKK4 MAGEC3 MMP1 PRCP TNS3 DOK3 AK2 MAGEB17 PRDM10 DNAJC5 RABGAP1L CHMP2A EIF3J ABHD13 TRPC4 RGS12 IRAG2 TAF8 RPL27 NUDT9 TMED5 TNFAIP8 FGFR3 CDC42BPG CYBC1 INTS5 LRRC47 PTPN23 HLA-F ENTPD3 ARHGEF7 MRGPRF PIGK DNAJB12 LAMA2 BUD31 TTC9 PHB2 FEZ2 ABCB10 TANC2 PALS1 WARS2 USP39 CNOT7 KRT35 HTRA3 FGR STAT2 ATG12 IFIT5 PELP1 EPCAM OTULIN UAP1 CELSR1 HADH FIBP ELP1 BLK SCGB2A1 SMARCD2 TRIM32 NOP9 CDK20 B4GAT1 CMSS1 DDOST PIGR PSME3 WDR76 PPP1R10 C11orf68 KRT23 ACSL6 ZG16B ARFGEF3 LRP10 SLMAP ERCC4 TUBG1 FOLR1 SLC5A5 GRAMD4 PROM1 PRSS1 CDH1 GOLGA3 SEMA3B SPINK5 PSMA2 LAMB3 CCDC117 SEH1L AZU1 KLKB1 UNK MTCH2 PPP4R2 TRMT5 TIMM13 SCFD1 SPTB PARP10 ARHGEF6 RNGTT BPIFB1 NUP188 AGPAT1 BCAP29 FAM177A1 AMPD3 CILK1 ULK3 TTI2 TUFT1 ACO1 UBE2B STOM LARS1 RILPL1 SLC25A19 ELF3 MUC5B ARHGEF18 MUC5AC ACAA1 PPM1A STT3A PSMD4 S100A9 FGFR2 ALDH1A2 ASH2L TSG101 USP34 AIFM1 SVIL JCHAIN ZNF511 GALK2 AKAP1 DCLK1 NRBP1 KRT31 PLPP1 RACGAP1 AGPS TMEM168 ADO GDA MAK CLU CTSG A4GALT PDE4DIP PGLYRP1 SDR16C5 VIRMA MUC16 FARP2 OPA3 PREB PRSS2 MAGEB18 RGL2 RDH12 GREM1 ARL6IP4 TUBG2 CLIC3 NAAA SMCHD1

Column: 12885_2026_16745_MOESM6_ESM.xlsx-magenta_Proteins-Gene_symbol
Genes (253): ADNP SERPINA7 WDR44 MYBBP1A ITPR3 LILRB3 RPS8 TRIM28 GDPD3 BAZ1A COMT SELENOS MMP2 HEATR5A XPO7 KPNA1 JMJD6 UFD1 PLTP ESRP2 PHLDA1 ISOC1 SBDS OGT ATP8B1 PECAM1 RAP2A FNBP1 MRPL58 HBD RHD NFATC3 HK2 RRP9 CDK5RAP2 RAB9B ARHGEF5 KRT36 RHCE KRT37 CA1 ENDOU GYPA VPS29 MT-CYB MSI2 DIP2C MATN2 PRKAG1 VAC14 TRADD DDX39A PIR HERC2 MPRIP KIF11 PPBP ITGA7 HPRT1 ARMC6 PSPC1 FBXO7 SLC4A1 PUDP EIF3K ATG4B GTF2H2 NT5DC1 MXRA5 HS2ST1 LILRA6 TRAPPC12 PPP4R1 PARP1 IRAK1 GTF2H2C NIT1 SF3B2 SS18 COG3 DDX39B ANGPTL2 LPXN KLC4 CNKSR1 GNAI2 EPB41L4B GTF3C4 TTLL12 RPS9 DSC2 BRD2 SEPHS1 TRIM16 LAP3 TMED3 PTDSS1 BLVRA SERPINB12 AHCTF1 KRT38 CAPS AZGP1 MCAT POLA2 MRPL48 HBA1 SERPINB6 RPL7 WASF2 CCNH AKR7A3 NXF1 DDX43 CFHR1 HBA2 MAPK8IP3 CDK9 BPGM HMBS FKBP1B ECM1 RTCB PHYKPL MMUT QTRT2 CDKN2C MTHFSD ESRP1 ISCA2 SNF8 TCERG1 MCM3 SPAG9 RABL6 MRPS11 STK11IP QRICH1 CFHR2 CREG1 QDPR POLR2H FMNL2 DIPK2A ILKAP DNAJB11 INTS1 STEAP4 SACK1D TIMM8B SMPD4 PPIG PLSCR4 OLFML2A UBE3A BCCIP TCF25 NAPA CIAPIN1 GNAI3 FGB SMTN COPS2 NIPSNAP3A ASCC3 RBM12 FGD4 TBCD LILRB2 IMPACT TRAM1 STOML2 LRPAP1 CDK3 CDA PADI4 LILRA4 RAB5B MAT1A GNAI1 PPM1F PIGS PDCD5 ATOX1 USP11 EMC8 LILRA3 LBR MAB21L4 TKT SBF1 OTULINL METTL17 PSMC1 MPP1 SMG5 NUDT18 ALAD WDTC1 TRIM22 GNG2 EMC4 CLP1 IGFALS EMG1 POLR1E ST6GALNAC1 ABCD1 OGFR GIMAP7 SRP68 TLE3 VTI1B SNX12 KREMEN2 TMEM41A EXOSC5 ASAP2 NFIB YWHAQ ARPC4 CCDC93 INPP1 NDUFV1 IDO1 UBR3 HNRNPR SLC34A2 PIGG CA3 MED23 PFDN2 TOM1 SCAMP3 DHX57 YKT6 CRP MRPL14 BRD3 TXNRD1 BLVRB UNC13D HBB PRDX2 PRTN3 CA2 GTF2H2C_2 MBD1 KRT32 GALNS RFX1 DDRGK1 SLIRP

Column: 12885_2026_16745_MOESM6_ESM.xlsx-purple_Proteins-Gene_symbol
Genes (213): CFAP20 DMAP1 GALNT3 NDUFS1 EMP3 CAVIN3 ITPKB SPTLC1 TBC1D5 DIAPH1 SIRT5 MORC2 ANP32B HLA-E SKIC2 ITGB4 NLRX1 ANKS1A PCK2 FREM2 NDE1 MRPS35 TBL1XR1 ECM2 AKAP8L PICK1 KBTBD11 GNA12 TMF1 FMR1 RANBP1 MMRN2 KLHDC7B COASY TCAF2 AP1G1 RRAGD DDX19B EPM2AIP1 DAP3 FBLN5 OVCA2 GPC6 ANAPC5 ACACB ARHGAP1 USP5 RIOX2 C1RL DBR1 ACACA EIF4E1B ADH4 ACE ODR4 SLC4A1AP IDI1 RGS10 ZDHHC13 SORBS1 NUP50 UQCC3 NHSL3 CIAO2A GNPDA1 TARDBP P3H3 CISD1 ZFY NAA20 PRNP TFIP11 ZFX FAT2 USP7 EIF4A3 KIF13A PNN BICDL2 BCL10 PCBD1 SNAP91 GPATCH4 FMOD COL4A1 SRPRB SLC26A2 GNAS SPG21 IL19 ANKFY1 RPL7A RRAGC PCID2 LSM14B SUSD2 HAPLN3 LMOD1 NARS2 LANCL2 ALCAM RBBP5 DCAF7 LIMS1 LARP1 NMD3 VPS51 FKBP5 BAG2 NEDD4 COA6 DCHS1 PRRC1 FABP3 MNDA ITGB5 MED1 DPEP1 SYNGR2 SEC23A ACTR1A DR1 PLEKHM1 TNPO3 SF3B1 EXOSC9 TGM2 PKLR LMNA NPEPL1 NUDT2 PRPSAP1 DSC3 TIMP3 PLPP3 TP53BP1 RINT1 RBM14-RBM4 CHIT1 RBM19 LRRFIP2 STAM LPCAT1 RNF14 C1R PTGFRN BAIAP2L1 COMMD2 EIF5B DAD1 PPP1R37 POLE3 C1GALT1 ATM NCALD NDUFS4 LYSMD2 ADH7 PDE12 HMG20B NEDD4L SLC1A4 ACSL1 TNXB MALT1 PBRM1 BYSL TRMT10C FUS TINAGL1 S100A4 RRM2 GSTT1 OLA1 TSLIG3C TMEM59 DDX24 CASP7 CDC42EP5 CD68 MRPL44 UBXN1 PSMA4 MIS12 PAAF1 SMC1A LTBP1 CCDC102A CUL1 LPP KAT8 DDX19A ALDH1L2 EIF2B1 NOC3L COX7A2 RDH11 CALCOCO1 DDX60 SH3GLB2 A2ML1 AIF1 KAT6B RBM14 RHCG NHLRC2 RNF220 PSMD1 RMND5A MAPRE2 ABCF2 SBSPON CNOT9

Column: 12885_2026_16745_MOESM6_ESM.xlsx-greenyellow_Proteins-Gene_symbol
Genes (192): ENG REEP4 AQP1 C1S COBLL1 PDHB USP54 CD63 OARD1 MFSD6 APOBEC3A ELF2 YWHAH VPS52 ZFAND6 APOA4 DEGS2 SDCBP2 ANK1 GPRC5A MOV10 SLC2A3 CASP3 HNRNPL SLC2A14 MFAP4 BPIFA1 PHLDB3 ROBO2 SUMO1 ACSS2 WASHC2A CKMT1B POLR1B THOC6 GAA BUB3 NUP98 MAP1B CPVL PLEKHA1 MRPS22 PTPN9 NUCB1 GNG4 SNX18 PGM2 KPNA5 CTCF SF1 APTX TMPRSS11A TWF1 GMIP CMTR1 CYP20A1 GON7 GDAP1 KRT26 PRR15 SNAPIN HSD17B8 SH3GLB1 FXN WDR47 UROD PGLYRP2 CNOT12 CMAS SEMA4B PLAUR CYB5R4 SUMF1 EPS15 SIRPA TRIP6 TMEM97 WWC1 RALBP1 EIF3H ASB9 CELSR2 ARMC8 CAPRIN1 HLA-DRB5 VWA1 KPNA6 SORBS3 ELAPOR1 SYNE3 IKBIP POLR1G CSTF3 NFKBIB APOBEC3A_B CDK4 TBC1D4 CMPK2 BRAT1 UBA2 THSD4 HTT TBC1D1 TK2 FHIP2A LUC7L SMNDC1 UBE3C NUCKS1 C1QTNF7 CYSTM1 MYH9 CD44 CLINT1 RCSD1 IGFBP4 PNKP SPPL2A DNAJC7 CKMT1A SENP3 LRRC1 SYNCRIP HECTD3 PRKCA PLOD3 RPRD1A DAAM1 SAMHD1 PXK CARD19 STXBP6 SH3BGRL2 CKAP4 EML4 ENAH RBP4 NMRAL1 TMEM198 ATP5F1D MAPK3 RPS21 CSDC2 SACK1B EFCAB14 GMPPB FHOD1 LRRC17 CDC42 COPS7A ACAT1 CFL2 SEPTIN8 MELTF CAND2 MBD3 MRPS26 LGALSL LAMP1 TCEA2 NIBAN1 GTF2H4 NCF2 AHNAK RBM10 NCK1 ARAF RFC2 ZDHHC17 GTF2F2 NUP58 DENND3 IARS2 CAMK2D NAA15 QARS1 SIRAL2 AKT1 APOBEC3B PES1 IDH3B WTAP SCCPDH SLC7A5 NT5C2 RRAS2 PEX3 CPA3 FAHD2B HSDL2 CPA2 IGF2BP2

Column: 12885_2026_16745_MOESM6_ESM.xlsx-tan_Proteins-Gene_symbol
Genes (174): ERGIC2 ILF3 KRT72 NOLC1 PSMD11 AKAP12 HNRNPUL1 ATP5F1B VPS16 RUSF1 ITGA3 TMEM45A AFAP1L2 YTHDF1 H3C7 DNPEP RHEB PACSIN2 ELP3 H3C15 KDSR CD59 RNF7 CD109 GAS6 H3-3B MCM4 UROS PPP1R14B QPCTL MARCKS STAMBP TMEM68 H3C8 DOHH XRN1 H3C4 RAB18 TMT1A NALCN DMTN RCC2 SYK IREB2 FHL2 H3C10 DDX23 GLUD2 SRM PMM2 TIMM44 KRT40 H3C12 LYRM7 KRT28 MYO1A ACY1 IFT27 CYBRD1 CAT BID H3-3A SNX1 TRO DLG1 COA3 HUWE1 H3C11 AQR NCEH1 PAK1IP1 VPS26C HSPA2 MISP CILP ARL6IP1 H3C3 PPAN DCD CDK17 PCM1 DDX41 MCU APOA2 DHRS1 MAPK10 MYG1 TBC1D22A CRIP1 NUBP1 SELENOP CD40 NBEA IFIT2 COPE TCEAL3 CNBP CLEC11A H3C6 DHX16 MAPRE3 PSME3IP1 ATP6V1B1 GNE AHSG HLA-G ALDH2 PSMB8 HBQ1 TPP2 ARFGAP3 MED13 OXSR1 NUDT21 EHBP1L1 CARHSP1 IRF9 ZC3H11C APOL2 NDC1 DPP4 H3C2 ZC3H11A ATP6V1B2 NFKB1 PPAN-P2RY11 RCOR3 TUBGCP6 SHPK ERGIC1 CHD5 H3C13 BCS1L H3-4 DSG2 CBFB MFAP1 CSK MGAT2 ALPL PPP1R13L UHRF1 MACROD1 SNU13 AGR2 TCEAL5 C1QC SSB GATD3 RPS6KB1 SRPRA GAR1 QPRT HRG DNAJC6 SCAMP2 AKAP13 H3C1 ATRN STRAP VPS13A IL16 CYB5R2 WDR33 MAPK9 SPTAN1 HBZ RAI14 RWDD1 MAPK8 HSPA14 H3C14 H3-5 ALOX12

Column: 12885_2026_16745_MOESM6_ESM.xlsx-salmon_Proteins-Gene_symbol
Genes (169): ARHGAP12 H4C11 KRT18 RPS26 ACBD3 SMUG1 OXSM PTGS2 ASRGL1 ABHD14B DCPH1 SEPTIN2 SELENOF ECHDC2 CTAGE15 DHX30 MAP4K4 MTARC2 TMED7-TICAM2 MEX3C CTAGE6 EXOSC2 SDF4 GTF2I SPN CLCA2 CDC23 OSBPL2 H4C9 KTN1 CHL1 RPF2 LMF1 SIL1 FAM3D GATB DIP2A BCAS1 CSNK1G3 BCL3 BCR COMMD3 KIF1A UAP1L1 H4C1 ST7 NDUFA11 GASK1B GOLGA5 CHM RNASEL EPB41L5 NUP54 PDCD2 ELP2 ORC3 ZFPL1 MPG HGD RALGAPA1 AFTPH GNL2 PURA RAD1 ARL6 KHDRBS3 H4C14 SLC30A7 COL5A3 PSMC4 MAU2 H4C2 DDX56 ROCK2 MPHOSPH8 TOR1AIP2 H4C12 LONP2 CIAO1 MFN2 GOLM2 STRA6 SLC33A1 XRN2 CROT SARM1 ESR1 MAIP1 MRC1 FAF1 H4C6 EMILIN1 COG5 PRKG1 RBM47 PROM2 TSTD1 MEX3B CDCA5 ATG7 PTPRK CCDC6 ELL ERO1B AP3M2 CTSB MED27 H4C3 CDC42BPA TNIK FOCAD H4C5 EXOSC10 MEX3A PPP1R11 ABCC4 CXorf38 H4C16 SEPTIN9 H4C13 ITM2B KRT8 GCH1 HRAS ZNFX1 ARHGAP35 SLC25A10 PPP3R1 H4C4 RARRES1 GCDH GALNT16 VAMP2 EXOC1 GTF3C2 SHFL PKHD1L1 CHST6 RAB30 RAB3A CCDC25 FAM234A OSGEP RGP1 TMED7 NT5C1B-RDH14 H4C8 ACADS PCNT PDE3A PODN SEC14L1 CHML COX6A1 RBM6 H4C15 FAM162A ADD1 MAN2A2 HSDL1 MTUS1 GCC2 FAM8A1 CHADL IPO4 HSD17B2 CSNK1G2 ST7L EARS2

Column: 12885_2026_16745_MOESM6_ESM.xlsx-cyan_Proteins-Gene_symbol
Genes (157): TIMM9 WDR43 PREX1 SYAP1 RDH16 PPOX S100P ATP2B3 MTREX FES ARPIN-AP3S2 VPS11 SOAT1 U2AF2 XPNPEP1 CLCN7 UGGT2 UTP20 LXN PITX1 MAGT1 ITGB7 RPRD2 ALG12 HLA-DPA1 MYO5C TAP2 CNOT6 TAP1 ATP1A3 C2CD2L DLGAP4 MORF4L1 KANK3 S100A1 KIAA1217 MGST1 WDR55 CFH VAV3 KDM3A IMPA2 NSUN5 F10 CDC5L MON1B PNPLA8 IL6ST SYNE1 XPR1 FOSB TRAF2 PIK3CD PMM1 RTL8C PRPF39 USP48 FKBP3 WDR75 CHUK LSM2 HSD17B6 FOXRED2 GALNT7 PLCD3 NQO1 PALD1 TOR3A ARL2BP NADSYN1 COG4 IKBKG TRAFD1 TRPM4 LCK KDM5A CARD8 IRF4 SRPK2 HASPIN ARPIN MTHFD1L GLB1 COMTD1 HNRNPUL2 GATC ARHGAP32 RAD21 TRIP12 BOK DOP1B GALNT2 CENPC TRMT2A ABCD3 TMEM209 PACS1 PSCA NOX3 CIB1 ACAP1 SGCD PTPRCAP PXMP2 CD34 ORC2 LIN54 EIF3E BPI MEAF6 ATP2A2 ATP2B2 ATP2B4 PSMD13 NDUFS5 SLC3A2 VKORC1 MAP4K1 EVPLL RNF113A BAG1 ATP2B1 SEL1L3 LAMC2 SELENOW FUCA1 DNAJA3 CEBPZ CYBB EXOC2 COPS8 KRT85 EXOC7 RNF123 GYS1 TJP3 HLA-B ZNF800 CARM1 CEP41 EIF2A VPS36 HACD3 MSN VCAM1 ETFDH ACBD5 IPO13 NID2 BCAT2 PHIP GFPT2 FBXL20 ETV6 CYBA NUB1 PCYOX1L

Column: 12885_2026_16745_MOESM6_ESM.xlsx-midnightblue_Proteins-Gene_symbol
Genes (125): ACP5 SCOC SPRYD4 SUN1 F12 DOCK9 F8A3 CD84 SYNJ2BP-COX16 HSPBP1 ALDH1A3 KRT82 UBQLN4 HLTF APLP2 SOD1 HLA-DQA2 DOP1A CTNNAL1 RAB6B RNF31 TYSND1 KDM2A AOC3 CLIC5 RHOT2 EIF2B4 ANGEL2 EZR NDUFAB1 TOR4A VGLL4 EXOSC6 CCNL1 RPL30 SLC44A2 ATG5 HCFC1 GRSF1 LSS SYNJ2BP ACOX1 PEBP1 THEM4 P4HA2 HDAC2 SLC25A46 CLCN6 F8A1 PLIN4 HIKESHI SMG1 EXOSC4 ROBO1 SDS NIPSNAP2 RAB3B EML2 TAF2 RPAP3 VPS37B VWF RBKS URM1 FTL TCP1 DCTN4 ALDH1A1 CSPG4 COPS5 NADK ZBED1 BSG SLC9A6 RAB3C PAK1 TRMT1L OPA1 LYVE1 CSTF1 RANBP6 LYZ DNMBP PLCL1 MRPL33 FERMT3 AGR3 GBP4 SYTL1 MRPS23 BTD DBN1 BST1 ANXA5 NT5C ADGRE5 MPZL2 APOL3 SOD2 TNN C4BPB AP5S1 SEC13 PPP1R7 CLASP1 EIF3A PFDN1 ADH1A APOE CIRBP KYAT3 DDX52 ANKRD28 LYAR CUL3 MZT1 F8A2 NOTCH2 P3H1 ALDH7A1 TMEM256 POLD4 BCAS3 GRWD1 TCF20

Column: 12885_2026_16745_MOESM6_ESM.xlsx-lightcyan_Proteins-Gene_symbol
Genes (125): SEC62 BNIP2 PHYHD1 BICD1 CRTAP PSMG2 PALLD RBP7 EOGT UGT1A4 SFRP4 PPP1R12B UPF2 PDLIM5 CGGBP1 MEX3D COL8A1 TJP1 CYP4F8 CDC50B DEPTOR LARP7 WNK1 USP19 NISCH UGT1A8 CDKN1B SNX3 COMP ABHD6 UGT1A3 UBE2R2 MYCBP2 TCEAL2 PPP2R2C VCAN ACTN2 PHLDA2 UBLCP1 APOC2 AIDA UGT1A9 CCDC134 ALPP ISG20 CYP4F3 ALPG CSE1L NEK7 DSN1 THBS1 PARVB TSC22D1 SPHK1 RPS11 ATXN10 SHANK1 CD163 LTBP2 FN1 ACTN3 LRRC20 EFEMP1 PPP1R9B FARSA PCCB SAMD9 EP400 TCEAL4 TAF4 CYP4F12 TGFBI RAB2A UGT1A5 MGMT GPX3 C1QTNF5 LAMB1 WNK4 CNN3 PPIC EIF3B NECAP1 CACNG6 BCAP31 DPCD SLC12A6 UGT1A10 UACA PTBP3 THBS3 ZNF346 CYP4F2 GNA11 MRTO4 FAM107B UGT1A1 COMMD5 WNK2 TNC NGDN PXDN ABCB7 ISLR PPP1R2 TP53RK SPARCL1 GLMN L1CAM DOK2 TXNL1 VPS45 CYP4F11 DCAF11 ABCC1 RAB2B CPD LOXL2 COL5A2 CCDC80 LOXL1 MKRN2 PPP1R9A SLC12A4 SLC12A5

Column: 12885_2026_16745_MOESM6_ESM.xlsx-grey60_Proteins-Gene_symbol
Genes (111): GP1BA ZPR1 TNK1 C1orf116 ADAMTSL5 ERCC3 GSTZ1 SH2D1A GINS3 ITGAV SDHA COPS7B SNRPD3 SMARCA5 WDR77 CANT1 IFI35 WDFY4 NFATC4 TMPRSS2 ARHGAP31 UBE2L6 ACOT8 NAB2 ME1 GPX7 ADGRF1 POLR3E ABTB3 TIMCC WAC TRUB1 HIBCH HNRNPF AHDC1 DNAJB6 ZNF512 CCDC124 FN3KRP PDLIM3 THOC5 YOD1 USP9Y RBFOX2 GFM2 ADA GLG1 PTPN13 FUT2 ENTPD1 NBAS ABCF1 B4GALT4 CEACAM7 PTPRD MFN1 MAP3K3 MYO9A LRRC8E GALNT5 VPS33B RTN4 STAG3 PUF60 MBNL2 NUDT3 RPS10-NUDT3 MOSPD2 SHOC2 ANXA7 WASHC5 STAP2 IRF5 DNAJB2 CLIC4 RBFOX3 CD47 TTF2 RBFOX1 USP16 MEF2A RABGAP1 BOLA1 DNAJB8 GBP6 NIBAN2 PEA15 SH2D4A GLT8D1 XPO5 PLOD1 PTPRU SEC61A1 OTUB1 STX10 LETM1 KIFBP CDR2L C13orf46 CYFIP1 SHBG MEF2C NUP160 VAV2 POLR1F LAMTOR4 PTPRS ATXN3 SEC61A2 SMARCC2 CLASP2

Column: 12885_2026_16745_MOESM6_ESM.xlsx-lightgreen_Proteins-Gene_symbol
Genes (107): CCDC90B INTS7 ATP1A4 INPPL1 VMA12 ALG8 FEN1 TANGO2 TFRC NDUFAF2 COPS6 POLDIP2 GAN ARMCX3 MSH3 YTHDF2 URB2 PDHA2 NME1-NME2 FERMT1 NME1 PLCH1 DNASE2 CDK12 SLC7A7 CHERP CRNKL1 RAB38 MRPL12 FCGR1A RXRA CDK11B NCBP3 MRPL37 SKAP2 LAD1 IMP4 LARS2 PCYOX1 CIZ1 N4BP1 GPKOW RBMS1 XIRP1 SLC7A6 EML6 RGPD8 CALHM6 CWF19L1 ARSB PAK3 YES1 SMAD4 DCP1B WIPF2 SOS1 MON2 THADA PPP2R2A SPRR1B ABI1 RBM17 NCCRP1 APMAP EML5 PTPN12 RAB43 PTPN1 ANAPC7 TPSB2 OCIAD1 SUGP1 AMBP MTARC1 ATP1A2 UBXN2A HNRNPU NME2 PLEKHG4 UNG TTC38 MRPL45 RGPD6 PXN FRMD6 COIL STEAP3 MNAT1 HTRA1 NCOA1 RPS25 EML1 RGPD5 KLF5 MAK16 TPSAB1 CFAP251 ITGB3 NDUFB5 ITGAD ERN1 IMPDH1 HCLS1 PQBP1 CDK11A NUP93 BPNT1

Column: 12885_2026_16745_MOESM6_ESM.xlsx-lightyellow_Proteins-Gene_symbol
Genes (101): FN3K MYH1 ANAPC2 MYH13 RPL11 SNX6 C19orf12 DERL3 PABPC5 ANO6 BPIFB2 CACTIN TMEM40 CLTB MORC3 PABPC1 DNTTIP1 HSD17B11 MYH3 DENND4A NT5DC3 SLPI ABHD12 RALB DDX27 CD74 PPA2 NUP214 MOB2 MOB3A APCDD1 ATE1 PCSK1N CAVIN1 SMARCA1 EIF3L ANTXR2 RAMAC TBC1D2B COL16A1 NBEAL2 ACOT7 CNNM3 MYH7B SUN2 MYH4 TRIP4 NUDT16 HEATR6 PABPC1L OLFML1 WDR5 NANS MYH2 TST PKP1 ANAPC13 PSMA7 DNPH1 UBL7 SMARCD1 C2 GFM1 SIGLEC1 RBM45 STAT3 TOM1L1 ANO10 SCGB1D2 MYH7 VASN MYH8 ATP5F1C KDM1A ZCCHC17 TLK2 IGLL5 CD93 ME2 GZMA LLGL1 AACS MYH6 OPLAH TRMT112 RPS6KA3 STXBP3 CCN5 RALA CHORDC1 FBLN2 TRIM26 CCT3 EXOSC7 RBCK1 LSM6 PPWD1 SLFN13 GBP3 TLK1 FCGBP

Column: 12885_2026_16745_MOESM6_ESM.xlsx-royalblue_Proteins-Gene_symbol
Genes (91): IRAK4 LEMD3 PRKCD NR2C2AP YY1AP1 CLDN7 UBFD1 LGALS9B PIGU NOTCH3 CASP2 DLAT TFB2M MICOS10-NBL1 PTMS ARG1 GID8 SYNGAP1 TEP1 SRSF2 CDH5 NT5C3A UMPS YY1 SIRT2 YY2 SPCS3 GATD1 IRF6 SERPIND1 FBRSL1 HGFAC VPS25 ICOSLG RMND1 HEPH RPL35 SRSF8 ERBIN GON4L RPS23 SUMF2 KRI1 TUT7 TUBGCP2 SACK1G NOP56 TMEM120A FYN TP63 ANKK1 CROCC2 PTPN2 CPS1 ITSN2 PPP1R18 LDHC FBLIM1 CDYL CHTOP OTUD6B SPRR3 COMMD10 LGALS9C CACHD1 KIAA0930 MVP RAB1B NTPCR FPGS RHOQ MYO1E MFGE8 NOTCH1 RPL31 AKR1E2 LDHAL6A ARPC3 ECI2 CAMK1 TRIM38 ERAP2 ARID2 RHOJ BCKDK SLF1 PLCB4 RASA3 NBL1 ACLY ZAP70

Column: 12885_2026_16745_MOESM6_ESM.xlsx-grey_Proteins-Gene_symbol
Genes (888): TALDO1 RNF126 GMFB H2BC18 TOP1MT LSP1 PLEK BORCS7 SEL1L POLR2J3 NDUFAF4 TMEM79 DSG1 FCN3 MEIS2 CPSF1 AKR1B10 SLC75A1 ERLEC1 COL10A1 EVPL HPR FKBP1A SIGIRR HBE1 MECR FCGR2B RASA4 PTRHD1 ITGA4 PPIE PAK4 ALS2CL C1QB ALDH18A1 MTX1 INTS6L AAK1 TPD52L1 IGBP1 MYO5B SERPINA4 DDX59 ISY1-RAB43 PYCR1 SH3PXD2A AGAP3 PSMB7 SLC39A14 H2BC5 PRKAR1B OGDHL LRRC57 ACAP2 MRPL24 XPNPEP2 HSF1 TACC2 PRRC2B AGRN CLTA SNX7 STX6 GIMAP1 HSPH1 LRRC41 CCNA2 SELENBP1 ITIH4 KRT4 ATP6AP2 INO80C SHTN1 RASAL2 EIF1AX PHGDH MED19 CELF1 H2AC25 RETREG3 H2AC18 KDM5D NENF SDF2 MOCS2 SCYL3 SULT1A2 XPO6 STEEP1 H2AC12 MT-CO1 SPECC1L FAF2 MYO5A L2HGDH RPL13 PCBD2 TFCP2 BRD4 MED15 LPCAT4 CUTC DYSF CHD2 HERC1 STAB1 TARS3 VPS41 LUZP1 PLCH2 SULT2B1 PON3 KDM5C H2AZ1 SMARCA4 RRP8 HSPA12B PGLS CRNN INTS9 ATPAF1 BRCC3 CLEC2B AHCYL1 SCIN PRKACA DUSP12 SAMD9L PPM1L DRGX SELENOO COMMD1 QSOX2 XAB2 ADH5 SAMD4B MRPL2 TTC7B DOCK6 PTPRE UBQLN1 UBE2K VSIG10L CRABP2 NLRP2 SLC9A1 RPIA WDR11 FLG2 STUB1 DMXL1 HDAC4 ACTR3 PDGFC SLC16A1 CADM3 NOP14 POLR2J2 CYRIA STK17B GATAD2A ARL1 ICAM1 C6 RAB3IL1 TBCEL PIH1D1 TSPAN1 RPL19 ODAD3 GNL3 NAB1 TFG MTA2 KRT1 GPALPP1 EMD EID3 KPRP GIPC1 NAP1L4 H2AC15 H2AC13 DNAJC17 DEFA1B MAN2C1 TUBB6 EIF4G2 RER1 ELAC2 CA9 H2AC14 GGT7 PMF1 PBX2 CAV3 TAB1 BIN1 MED4 SEPTIN10 H2AC8 NUP107 MEIS3 MRPS7 PAFAH1B3 BCL2L13 CACNA2D1 NOMO3 RAB34 H2BC12 TDRKH ATL1 PFDN5 ZRANB2 GTF2E2 NIT2 STARD5 CAMK1D HEBP1 MTPN SNAP29 EPSTI1 SMC3 MCMBP TAF9 PAM ALG5 INTS11 METTL16 RAF1 H2BC3 GNPNAT1 DNAL4 CNTN3 YME1L1 SEPTIN5 VAV1 TAF5 TNIP1 PTP4A2 THOP1 FGA OXR1 DES OAF TMEM164 HLA-DOA RIPK2 DHRS7 APOL1 U2SURP DNAAF5 VAT1 MED6 AP2A2 KRT84 CERT1 TPSD1 FBP1 C6orf47 ACAD9 MAP1A DTNBP1 SPIN1 RAD23B H2AC11 RABEP1 RASA4B UQCRB NIFK TGM3 SYMPK MFSD1 ANXA9 PITRM1 GGCX PTPRA MTCH1 MOXD1 UBR7 CRYZL1 SGTA BMP2K EIF3I NCOA7 OSBPL6 ARFGEF2 CD2AP ANKRD35 SNX2 VTN ARHGAP9 RUNX1 MRPL46 AKR1C4 TOMM20 STOML3 CTNNA1 MAN1A1 OASL DAB2 SRPX ADD3 COL4A5 PITX2 NNT DNAJC13 CUL4A C8A SNX8 EXOC5 TSPAN15 IGFBP5 MAGED1 MRPL20 ATP13A1 CES1 ATP6V1D PPP1R21 TAF9B NSMCE4A BRAF JUND PKP4 H6PD SF3B4 SYVN1 ANAPC16 EED SP1 SPI1 DYNC1LI1 SLC27A3 CHMP4A H2BC6 HEMK2 CAMK2A TES KRT27 TSPAN9 ARFGEF1 CCDC88B WIPI2 PMP2 PLPBP RABEPK GTF2F1 MRI1 DHRS4 GIPC3 PPP4C THBS4 GLIPR2 RBM28 H2BC17 PTPN11 FCGR2C H2BC13 MYCBP CRAT H2AC16 PCYT2 FAM117B CNIH4 GNB3 CTHRC1 UFL1 PHKG2 ABRAXAS2 PAQR7 LRPPRC GSK3B IER3IP1 SLC12A7 TOR2A SMARCE1 CCDC43 TMEM87A ATP6V1C2 ANPEP YIPF3 ALDH6A1 LARP4 SLU7 SIPA1L3 ACOT1 UPP1 CC2D1A EEPD1 EPHA2 MGP FABP4 SEC31A IGFBP6 AARS1 PSMA6 VAMP3 RSU1 BIRC6 POLE4 ZNF148 MYDGF GLYR1 GFUS TXNDC12 KGD4 CEACAM8 PNMA1 IPO5 VPS39 ATP5PF PSMG3 FMNL1 MEMO1 STRN PCDH1 EPB42 CIAO2B PTCD3 CCT2 PCCA KPLCE MRPL32 SERPINB2 WASHC1 NDUFB2 MMRN1 C4BPA CERCAM COX5A IKZF3 GSTM1 CHAF1B TRIO PGAM2 GFAP SUCLA2 RNASE2 HMOX2 AOC2 BRIX1 SUGT1 CRMP1 RPS16 SSU72 USP28 GPX8 CPT1A MME SKIC3 TRIP10 RARS1 SUZ12 SYNE2 PMF1-BGLAP DESI1 PPCS NAXD NDST4 MAN2B2 ANXA6 CD14 ELN TRIOBP ADAM15 DNTTIP2 SCN11A PHF3 PRG2 SLC13A2 NCLN ATP9A ZC3H4 LIN9 AKR1C1 CISD2 PPFIBP2 GZMK CNOT11 KRT80 SCD LRRC15 PTP4A1 FHIP1B DARS1 FSTL1 PWP1 F13A1 PSMD12 PHF2 RAB29 HNRNPDL MAP3K4 PBXIP1 PDK1 CDC42EP4 FAM120A DMKN CTSH GK INTS10 ADRM1 EHD2 H2BC15 STX12 HID1 CPSF2 MROH1 MSH6 HYCC1 NCDN TMUB1 GGTLC2 RNASEH2A IPO8 XIAP NDUFA2 CD5 HBG1 POLB ALG14 TLN2 CDK1 POLD1 SLC1A3 HYI PDE4D MYO1C MAGED2 GK2 H2AC20 RPS6KA5 MICALL1 HDAC7 APIP HIRA CCS NDUFA10 TCN1 EWSR1 MRPS33 H2AZ2 AFG2A ZNF830 H2BC21 TRIM47 TMPRSS11B PLXNA4 RAB4A SNRPA1 NACC1 REPS1 PHF8 SLC12A2 H2AC17 UGP2 TIMM50 MYO1F NFKBIA COL4A2 RPS4Y1 PFKFB2 GRHL2 CALB2 OR5AS1 CAMK2B ISY1 CAPN5 RASA1 POLR2J RPL14 PLIN2 JMJD7 ARHGEF37 WRNIP1 CPXM2 ATP6AP1 NDST3 ZC3HC1 NPNT RAB31 ALDH3A1 KRT73 UBP1 BDH2 CHTF18 PPP1R3D MRPL54 SEC24D EPB41 KPNB1 ILK STX7 H2BC11 TYMS TIPE2 TTI1 H2BC26 DPP3 SLC44A1 CTIF POLR1C APPL2 TGFBR3 TMSB4X AKR1C3 IFT25 PLCG1 TMEM63B GIT1 ABCF3 DGKA H2AX LPCAT3 MYO6 PIK3AP1 FIP1L1 RFX5 CHMP6 C8G GCN1 JMJD7-PLA2G4B FBXO21 DOCK8 PDP1 TOX4 CHST14 PSMD10 CEP135 STK26 SLC4A7 FGG KYNU SNW1 DPM3 HEATR3 SP140L PDIA5 LAMA3 NDUFS7 AKR1C2 LPIN3 HDLBP NAIP H2BC7 TBL1X CRYL1 GPATCH8 SREK1 ZNRD2 PUM3 AKR1B15 BORCS5 RRP15 GIMAP4 SCRN1 HEBP2 ACOT2 GSTM2 NUDT15 EHMT2 RPS29 CYCS MLKL H2BC10 UCHL1 SPR CLPB PCNP GCFC2 PSMD6 PRRX1 KRT10 POLR1A ARHGAP4 EIF3F SMYD5 PLG PPP4R3B TRMT6 EPPK1 C5 ACADVL SHC1 PRKAR2B EIF3D RASSF5 DEFA3 PSMA8 POR TGFB1I1 HDGFL3 UBE2G2 OSBPL5 TTC22 SLC38A2 TRIM33 CTSS MTMR6 SPG7 C7 LAMTOR5 SERPINA5 TIAL1 MCM5 GHITM SRP72 CORO2A C1orf198 DDHD2 MB21D2 ITPKC BAG3 LAMC3 RHBDF1 BAK1 CNRIP1 PADI2 RNF114 SMAP2 H2AJ SF3B3 CC2D1B H2BC14 H2AC7 NOMO1 LMO7 ITGAX WASHC2C OGFOD1 RBM33 DHRS13 RPS6KA2 TRIM11 OMA1 MED21 STX18 RRM2B REL FLNA HYPK ENY2 H2AC6 NUDT19 DPYSL4 MRPL10 EHMT1 DAZAP1 CASP14 H2BC9 FAM114A2 IGFBP7 ADH1C SBSN CCL19 CLPX CDKN1A SRRM2 CAMK2G PI3 RNF2 FAM20A RNMT POLR2A TPR SMG8 DNMT1 EPHX2 CUL4B CALCRL FANCD2 SIRPB1 NCAPG ORC5 H2BC8 CLDN3 REPS2 KIF4B RDH10 SAE1 PPIH CYGB RNASET2 SMDT1 PRKD3 CSNK1D BCO1 PISD PKP3 AFDN TSLIG3A ADIPOQ METAP1 CERS2 MAP2K6 SAA4 SULF1 CFD H2BC1 FAM114A1 RANBP10 PLD1 FCGRT ETHE1 FILIP1L SAA2-SAA4 ARPC1B TPD52 CLIP1 PAIP1 NECTIN4 MLEC HSBP1 H2AC21 NPRL3 HDHD2 ZYX AP1S1 H2AC19 SRCAP NDUFA6 CMBL ARVCF THBS2 H2AC1 PARN YIPF6 MAOB ARHGAP5 RAB15 SFRP1 CCDC9 NOMO2 MAMDC2 DDAH2 TSEN34 ANXA4 ARHGEF40 MAPRE1 ZNF513 PDK2 H2AC4 CYP2S1 TSNAXIP1 DEFA1 MCFD2 HBG2 TLR3 PPIP5K2 KRT25 UBR5 SLK KDF1 ARMCX1 PACSIN3 NUP205 CEP250 MCL1 KRT75 NMNAT3 ITGB2 ATAD3B IPO11 TMEM65 CAVIN2 CTTNBP2NL EFL1 FASTKD4 CGAS EVI2B HEATR1 GTF3C5 PTPRZ1 CENPF ISOC2 SERPINE2 APOH ZHX2 AK3 SMPD1 DLD ZC3HAV1L MPP7 H2BC4 PTPRG TMEM50A MDN1 THBD
